Source: Rummagene, which extracts columns of genes from supplementary tables. Genes are given as human symbols even where the study used another organism, and not in the table's order.

Genes (46): KMT2A ACTL6A H4C11 SMARCE1 EED HDAC6 SMARCA4 KDM5C ARID2 SMARCA2 KMT2C SETD5 CHD2 PHF8 CHD3 KMT2D NSD1 KDM5B EHMT1 HDAC8 H3-3A HDAC4 NSD2 H1-4 SETD2 KDM1A KMT2B KMT2E HDAC2 H4C3 EZH2 SUZ12 CHD1 SETD1A SETD1B CHD4 SMARCB1 SMARCD1 H3-3B BRPF1 KAT6B KDM6A BPTF KAT6A CHD7 DPF2
Column: v1.xml-Table_1-Gene

Paper: PMC9462920
